Paper: PMC12614498 (part 1 of 5)
Source: Rummagene, which extracts columns of genes from supplementary tables. Genes are given as human symbols even where the study used another organism, and not in the table's order.

Column: NIHMS2108845-supplement-MMC17.xlsx-Sheet1-664_Tier1_freq_density
Genes (552): ABHD2, ABLIM2, ABR, ACOT7, ACOX3, ACSL1, ACSL6, ACTN1, ADAMTS9, ADARB2, ADGRA1, ADGRD1, ADORA3, ADPRHL1, AFAP1, AGAP1, AHNAK, AHRR, AKAP6, ALDH3A1, ALLC, ALPK1, AMZ1, ANK1, ANK2, ANKRD11, ANKRD2, ANKRD34A, ANXA11, AOPEP, APBB2, APOBEC2, AQP1, ARHGAP24, ARHGAP45, ARHGEF10, ARHGEF10L, ARHGEF2, ARHGEF4, ARID1B, ASB5, ATP11A, ATP2B4, ATP2C2, AUTS2, BABAM1, BABAM2, BCAR3, BCL2, BFSP1, BHLHE22, BLK, BMAL1, BMPR1B, BOC, BRF1, BRSK2, CACNA1A, CACNA1C, CACNA1H, CACNA2D2, CACNA2D3, CACNG8, CAMTA1, CAV2, CAV3, CCDC141, CCDC57, CCDC68, CCDC85C, CCDC88C, CCNA1, CCNY, CD36, CD81, CDH11, CDH12, CDH13, CDH22, CDH23, CDK6, CDYL, CELF2, CELF4, CFAP100, CFAP46, CFAP61, CFAP74, CHD3, CHKB, CHLSN, CHN2, CHRM1, CHST11, CHSY1, CIITA, CLCNKA, CLEC16A, CLMB, CLMP, CMIP, COL23A1, COL4A1, COL4A2, COLEC11, COMT, COX19, CROCC, CRYAB, CSGALNACT1, CSRP1, CTBP2, CTNNA2, CUX1, CYFIP2, CYRIA, CYTH1, DAB1, DAB2IP, DDC, DENND2B, DENND3, DGKG, DGKZ, DIP2C, DLG2, DLGAP2, DLGAP4, DLL1, DMKN, DMPK, DMWD, DNAAF5, DNAH3, DNAH5, DNMT3A, DOCK2, DPP6, DPYS, DROSHA, EBF3, EGFLAM, EGLN3, EHBP1, EHF, EIF2B5, EIPR1, EML1, EPB41L1, EPHA1, EPHA10, ERGIC1, ERICH1, ESRRB, ETV6, EVA1A, EXOC3L4, FADS2, FAM120B, FAM174B, FAM53B, FBLIM1, FBXL22, FBXO16, FGF1, FGFBP2, FHAD1, FHIP1A, FIP1L1, FLNB, FOXK1, FOXK2, FOXL2, FOXL2NB, FOXN3, FOXP1, FRMD4A, FSTL5, GABBR1, GAK, GALNT9, GCNT2, GDF6, GFI1B, GGACT, GHRL, GIMAP5, GIPR, GM2A, GNA12, GNAO1, GNG7, GPC5, GPR160, GPSM3, GRIN1, GRK5, GSTCD, GTF2IRD1, HAND1, HBE1, HBG2, HCAR1, HDAC4, HDAC9, HIVEP3, HK1, HMCES, HOOK2, HOXA1, HOXA10, HOXA3, HOXA7, HOXA9, HOXB7, HOXB9, HOXC11, HOXC13, HOXC4, HRG, HRH1, HSD17B4, HSPB2, HSPB7, HTT, ICAM1, ICAM4, ICAM5, IFFO1, IFRD1, IGF1R, IGF2R, IGFBP7, IL1RN, INF2, INPP5A, INSL6, INTS12, IQCJ-SCHIP1, IQSEC1, IRAG1, ISL1, ISLR2, ITGA5, ITGA7, JAKMIP1, JAZF1, JPH2, JPH3, KANK2, KAT6B, KAZN, KCNIP1, KCNIP3, KCNMA1, KCNN3, KCNQ1, KCNQ2, KDM4B, KDM6B, KIAA1217, KIF26B, KIF5C, KLHL29, KSR2, LDB2, LDHC, LETM2, LGR6, LHPP, LHX6, LIMS2, LMF1, LPP, LRRC27, LRRC7, LSAMP, LSMEM1, LY6G6F, MACF1, MALRD1, MAML3, MAP4K4, MAPK10, MCF2L, MCPH1, MDGA2, MECOM, MEGF11, METTL21C, MFHAS1, MGST2, MICAL2, MIDEAS, MLC1, MMRN2, MORN1, MOV10L1, MPRIP, MSI2, MSR1, MSRA, MTARC1, MTHFD1L, MX2, MYH4, MYH9, MYLK, MYO1C, MYO1D, MYO5B, MYOC, MYOM2, MYT1L, NAV2, NBEA, NCKAP5, NCOR2, NDUFAF6, NEDD4L, NFIA, NHERF2, NR1H3, NR2E1, NR2F2, NRG1, NRP2, NRXN2, NRXN3, NSD2, NSMCE1, NTHL1, NTM, NXN, OLFML2A, OLIG2, OPCML, OSBP2, OSTM1, PACS2, PARP10, PAX3, PAX5, PAX8, PC, PCBP3, PCDH9, PCDHGA1, PCDHGA10, PCDHGA11, PCDHGA2, PCDHGA3, PCDHGA4, PCDHGA5, PCDHGA6, PCDHGA7, PCDHGA8, PCDHGA9, PCDHGB1, PCDHGB2, PCDHGB3, PCDHGB4, PCDHGB6, PCDHGB7, PCK1, PCSK6, PDCD6, PDE10A, PDE2A, PDE4B, PDE4D, PEBP4, PFKFB3, PFKP, PHACTR1, PHACTR3, PHLDB2, PIK3C2B, PIP5K1C, PITPNM2, PKD1, PKD1L2, PLCE1, PLCH1, PLCH2, PLCXD2, PLEKHG1, PLEKHG5, POC1A, PPARA, PPP1R18, PPP2R2C, PRAG1, PRDM16, PRICKLE2, PRKACB, PRKCH, PRKCZ, PRKN, PROM1, PRR5L, PRR7, PRRX1, PTPRN2, PTPRR, PXDN, QTGAL, RAB3B, RAD51B, RADIL, RAI1, RALGDS, RAP1A, RAP1GAP2, RBFOX3, RBM20, RBM47, RBMS3, RCN1, RERE, RFLNA, RGS12, RGS3, RMI2, RNF220, ROR2, RPH3A, RPH3AL, RPS6KA2, RPTOR, RRAD, RTEL1, RUNX1, RUVBL1, RXRA, SACS, SALL3, SAMD13, SBNO2, SCOC, SDK1, SEL1L3, SEMA4B, SFMBT2, SGCZ, SH3BP4, SH3RF3, SHANK2, SHISA6, SHROOM3, SIDT2, SIGLEC15, SIL1, SIM1, SIM2, SKAP1, SKI, SLAIN1, SLC12A7, SLC15A2, SLC28A1, SLC2A5, SLC30A4, SLC38A10, SLC38A4, SLC45A4, SLC6A18, SLC6A19, SLC8A1, SLC9A3, SMAD3, SMTN, SNTA1, SORBS1, SORCS2, SPECC1, SPEG, SPRN, SRGAP3, SRGN, SSBP3, ST3GAL1, STAMBPL1, STARD13, STING1, STK24, STK32C, STMN3, STOX2, SUN1, SVIL, SYN3, SYNDIG1, SYNJ2, TACC2, TAFA5, TANC1, TBC1D1, TBCD, TBX15, TCF21, TCIM, TENM2, TENM3, TENT4B, TGFBR3, THSD4, TIAM1, TIAM2, TLCD3B, TLE3, TLN2, TMEM63A, TMPRSS5, TNFRSF8, TNK2, TNS1, TNS3, TNXB, TPM1, TRAK1, TRAPPC9, TREML4, TRIM15, TRIM55, TRIM67, TRIO, TRIP6, TRPV4, TSC2, TSPAN9, TSPEAR, TTC7A, TULP4, TXNRD2, UBE2T, UMODL1, USHBP1, VAC14, VARS1, VGLL4, VWF, WDR1, WDR25, YPEL1, ZC3H3, ZCCHC14, ZFPM1, ZMIZ1, ZNF385C, ZNF423, ZNF670

Column: NIHMS2108845-supplement-MMC17.xlsx-Sheet1-1764_Tier2_freq_density
Genes (1375): A2ML1, ABCA7, ABCB5, ABCB8, ABCB9, ABCC8, ABCG2, ABLIM1, ABRA, ABTB3, ACACB, ACADVL, ACOT11, ACOT2, ACYP1, ADAM12, ADAM19, ADAMTS17, ADAMTS18, ADAP1, ADCY8, ADGRB2, ADGRF1, ADGRF5, ADGRG1, ADGRL3, ADGRV1, ADIRF, ADRA1A, ADRA2C, AGER, AGO2, AGPAT1, AGPAT3, AGRN, AHR, AIFM3, AIRE, AJUBA, AK2, AKAP1, AKAP13, AKT2, ALDH1A2, ALDOA, ALKBH2, ALKBH3, ALPK2, AMER1, AMPD3, AMPH, ANAPC2, ANGPT2, ANGPT4, ANK3, ANKAR, ANKH, ANKLE2, ANKRD54, ANKS1B, ANO1, ANO7, ANXA2R, AOAH, AOC3, AP1G1, AP2A2, APC2, APLP2, APOLD1, APOM, APP, ARAP1, ARC, ARHGAP15, ARHGAP22, ARHGAP23, ARHGAP25, ARHGAP26, ARHGAP27, ARHGAP35, ARHGAP39, ARHGEF1, ARHGEF17, ARHGEF3, ARHGEF37, ARHGEF39, ARHGEF7, ARID3C, ARID5A, ARK2C, ARL4D, ARMC9, ARMCX2, ARNT2, ARSG, ASAP1, ASAP2, ASB15, ASB16, ASB18, ASB2, ASIC2, ASIC3, ASIC5, ASTN1, ATAT1, ATE1, ATF6B, ATG13, ATG9B, ATOH8, ATP10A, ATP2B2, ATP2C1, ATP5ME, ATP8A2, ATPAF2, ATXN1, ATXN7L1, AVL9, B3GNT3, BAALC, BACE1, BAG6, BAIAP2, BANF2, BANP, BASP1, BATF, BBX, BCAN, BCAR1, BCAS1, BCAT1, BCL11A, BCL2L13, BCL6, BCOR, BCR, BLCAP, BLM, BLOC1S1, BMERB1, BMP7, BMPER, BNC2, BNIP3L, BOP1, BRD4, BRDT, BTBD17, BTNL2, C10orf90, C10orf95, C11orf52, C12orf42, C16orf95, C19orf25, C19orf33, C1QTNF1, C1orf159, C1orf167, C3, C3orf22, C4BPB, C5AR2, C6orf47, CA14, CA5A, CA5B, CA9, CABP1, CACHD1, CACNA1B, CACNA1I, CACNA2D4, CACNG4, CADM3, CADPS, CALCB, CALD1, CAMK2B, CAMK2G, CAMKK1, CAMSAP1, CAPG, CAPN2, CAPS2, CAPZB, CARD11, CARD14, CARS2, CASP1, CASQ1, CASQ2, CASZ1, CATSPER2, CBFA2T3, CCDC13, CCDC149, CCDC33, CCDC9B, CCL25, CCND1, CCND2, CCNK, CD151, CD177, CD37, CD93, CDC42BPA, CDH15, CDH2, CDH4, CDHR1, CDHR4, CDIN1, CDK4, CDK9, CDKAL1, CDS2, CEACAM1, CELF1, CELSR1, CERKL, CES5A, CFAP45, CFAP77, CHD7, CHI3L2, CHID1, CHL1, CHRM2, CHRNA4, CIMIP5, CIROZ, CKM, CKMT2, CLCN6, CLDN11, CLDN15, CLIC1, CLIC6, CLIP1, CLIP2, CLK2, CLMN, CLNS1A, CLPB, CLUL1, CMKLR1, CMSS1, CMTM7, CMTR1, CNGB1, CNNM4, CNPY1, CNPY4, CNST, CNTN4, COG8, COL11A1, COL11A2, COL22A1, COL2A1, COL6A3, COLEC12, COMMD10, COPZ1, COQ8A, CORO1C, CORO2B, CORO7, CORO7-PAM16, COX17, COXFA4L3, CPE, CPT1B, CPVL, CPXM2, CRACR2B, CRADD, CRAMP1, CREB5, CREBBP, CRHR1, CRIP2, CRTAC1, CRTC1, CRYBB1, CRYGN, CSAD, CSMD2, CSNK1D, CSNK1G2, CSNK2B, CTBP1, CTDSP2, CTIF, CTNNA1, CTSD, CTTN, CTTNBP2, CXCR5, CYB5D1, CYFIP1, CYP2E1, CYP2W1, CYREN, CYSTM1, DALRD3, DAND5, DAPL1, DCAF8, DCDC1, DCDC2C, DCHS2, DCP1B, DCUN1D2, DDR1, DDX39B, DEAF1, DENND2D, DGKA, DGKD, DGKI, DGLUCY, DHCR7, DHRS13, DHX8, DIO2, DLEC1, DLG4, DLG5, DLGAP1, DMTN, DNAH17, DNAI2, DNAJB6, DNAJC17, DNAJC6, DNASE1, DNER, DNHD1, DOC2A, DOCK5, DOCK6, DOK6, DOK7, DPF1, DRAXIN, DRC3, DSCAM, DSCAML1, DTNA, DUSP8, DVL3, EAF1, EBF2, ECE1, EDEM2, EDNRB, EEFSEC, EEPD1, EFCAB13, EFCAB8, EFEMP2, EFHC1, EFNA1, EFNA5, EIF3L, EIF4G1, ELAVL1, ELMO1, EMCN, EML2, EML6, ENG, EOGT, EOMES, EP400, EPB41L3, EPB42, EPCAM, EPDR1, EPGN, EPS15L1, EPS8L2, ERCC1, ERLIN1, ESM1, ESPN, ESR2, ESRRG, ETFBKMT, ETV1, EVA1C, EVI5L, EVL, EXOC8, EYA1, FAAP20, FADS1, FAM107B, FAM117A, FAM163A, FAM167A, FAM170A, FAM178B, FAM184B, FAM204A, FAM20C, FAM222A, FAM89A, FAM90A24, FANCC, FARP2, FBLN7, FBN3, FBXL18, FBXL8, FBXO24, FBXO41, FCER2, FCGBP, FCGR2B, FCGR3A, FCHO1, FCHSD1, FCMR, FEZF1, FGF13, FGF17, FGGY, FHL1, FHL2, FILIP1, FILIP1L, FIS1, FLAD1, FLNC, FLOT1, FLT1, FLT4, FMN1, FNDC3B, FOXB1, FRK, FSTL4, FXR2, FYB1, FYCO1, GAA, GAD1, GALNT18, GALNT2, GALNT8, GALR2, GALT, GAPDH, GAS2L2, GAS7, GATA3, GATA4, GATAD2A, GATB, GFRA1, GGCT, GINS3, GLI2, GLIPR1L2, GMDS, GML, GMPPA, GNAS, GNB5, GPANK1, GPC1, GPC4, GPD1, GPD2, GPR107, GPR135, GPR146, GPR17, GPR20, GPR35, GPR62, GPR78, GPR83, GPRIN1, GPSM1, GRB10, GREM1, GRHL2, GRHL3, GRIA4, GRIK4, GRIN2A, GRIN2C, GRIP2, GRK4, GRM4, GRM5, GSE1, GSN, GTF3C1, H1-1, H3C1, H4C1, H6PD, HACD3, HAO2, HAPLN1, HAPLN3, HAPLN4, HARBI1, HDAC7, HEATR5A, HEATR5B, HGS, HHIP, HID1, HIPK2, HIVEP1, HKDC1, HLA-DMA, HLA-DMB, HLA-DOA, HLX, HOOK1, HOXC12, HOXD3, HPCAL1, HS1BP3, HSD17B12, HSD17B2, HSD17B8, HSF4, HSPB8, HSPG2, HYDIN, ICAM2, IFFO2, IFITM10, IFT140, IGF2, IGF2BP1, IGF2BP2, IGSF11, IGSF21, IKZF1, IL17B, IL18RAP, IL1R2, IMPA2, INPP4B, INS-IGF2, IPCEF1, IQCN, IQSEC3, IRX3, IRX4, ISG15, ISYNA1, ITGA1, ITGAD, ITGAE, ITGB1, ITGB2, ITGB6, ITIH4, ITPKB, ITPR1, ITPR2, ITPRIP, JAKMIP3, JCAD, JDP2, JUP, KANSL3, KAT7, KATNIP, KCNAB1, KCNAB2, KCNB1, KCNE4, KCNIP4, KCNJ15, KCNJ5, KCNK1, KCNK3, KCNMB3, KCNN4, KCTD1, KCTD10, KDF1, KDM2B, KIAA0319L, KIAA0930, KIAA1549L, KIAA1755, KIF25, KIF26A, KIFC3, KIRREL3, KLC2, KLF7, KLF8, KLHDC7B, KLHL22, KLHL35, KLK11, KNDC1, KRABD1, KRT7, KRT71, KRT77, KRT8, KRT86, KSR1, L1CAM, L3HYPDH, L3MBTL4, LAD1, LAMA3, LAT2, LCP1, LDHB, LDLRAD3, LEF1, LHX8, LIMCH1, LIMD1, LINGO1, LMNA, LMNTD1, LMOD1, LMTK1, LMX1A, LOXL2, LPL, LRIG1, LRP1B, LRP5, LRP8, LRRC14B, LRRC2, LRRC23, LRRC26, LRRC4C, LRRC61, LRRC8C, LRRFIP1, LRSAM1, LST1, LTBP1, LTBP3, LTN1, LVRN, LY6G5B, LYL1, LYN, LYPD1, LYRM4, LYVE1, LZTFL1, MACROD1, MACROD2, MACROH2A1, MACROH2A2, MAD1L1, MAD2L1BP, MAFA, MAG, MAGI1, MAGI2, MAN1C1, MANBAL, MAP2K7, MAP3K14, MAP3K20, MAP3K7CL, MAP4, MAPK8IP3, MAPRE3, MAPT, MARCHF9, MARK2, MARK4, MAST1, MAST4, MATCAP1, MATK, MBNL1, MBNL2, MBP, MCAM, MCC, MCEMP1, MCF2L2, MCIDAS, MDC1, MDGA1, MED24, MEGF10, MEGF6, MEOX1, METAP1D, METTL24, MFAP5, MFSD1, MGRN1, MICAL3, MINDY4, MINPP1, MIP, MLF2, MLLT3, MLXIP, MMEL1, MMP7, MN1, MNX1, MOB2, MOG, MOK, MPPED1, MRAP, MRGPRF, MRPL43, MRPS22, MSGN1, MSH5, MT1G, MT1H, MT1M, MTA1, MTCL1, MTCL3, MTFMT, MTOR, MTSS2, MTUS1, MTUS2, MYBPC1, MYH2, MYL11, MYL12A, MYL5, MYLK3, MYO18A, MYO18B, MYO1E, MYO1F, MYO9B, MYOF, MYOM3, MYRF, MZF1, NAA38, NAA60, NAALADL2, NADSYN1, NALCN, NALF1, NAT2, NAV1, NCAPD2, NCF4, NCS1, NDE1, NDRG2, NDUFA10, NDUFAF3, NDUFV1, NEBL, NECAB2, NECTIN4, NEK10, NEK6, NELL1, NET1, NEURL3, NEUROD2, NFASC, NFATC1, NFE2, NFIX, NHSL2, NIT1, NKX1-1, NKX2-2, NKX6-1, NLRP1, NLRP2, NLRX1, NME4, NOL12, NOL9, NONO, NOS1, NOS1AP, NOTCH4, NOX5, NPAS2, NPHS2, NPLOC4, NR1H2, NR4A1, NRM, NRXN1, NSG2, NSUN4, NT5DC3, NTF3, NTNG2, NUAK1, NUB1, NWD1, NXNL1, NXPH3, OAZ1, OBSL1, OCA2, OSBPL7, OTX1, P2RX1, P4HA2, PAH, PAK3, PAK6, PALLD, PALM2AKAP2, PAPLN, PARD3, PARD6G, PARVB, PAX1, PAX6, PAX9, PBX1, PBX2, PBX3, PBXIP1, PCARE, PCDH1, PCDH15, PCDH19, PCDH20, PCDHA1, PCDHA10, PCDHA2, PCDHA3, PCDHA4, PCDHA5, PCDHA6, PCDHA7, PCDHA8, PCDHA9, PCDHGA12, PCGF3, PCID2, PCLAF, PCNT, PCOLCE, PCP4, PCSK7, PCYT1A, PDE11A, PDE1A, PDE1B, PDE4A, PDE4C, PDE4DIP, PDGFA, PDHA1, PDK2, PDYN, PDZRN3, PEA15, PEAK3, PEDS1, PEDS1-UBE2V1, PES1, PEX10, PEX19, PFDN2, PFKFB2, PFKFB4, PFKL, PGLYRP2, PHC2, PHYHIP, PI4K2A, PI4KB, PICK1, PIEZO1, PIEZO2, PIGL, PIK3AP1, PIK3CD, PIK3R1, PIP4K2C, PIPOX, PISD, PITPNC1, PITX1, PITX2, PKNOX2, PLA2G4C, PLB1, PLCXD3, PLD3, PLEC, PLEKHA6, PLEKHG3, PLEKHG4B, PLEKHH2, PLEKHM3, PLEKHO1, PLPP4, PLPP7, PLXNB1, PLXNB2, PLXNC1, PNOC, PNPLA7, POC1B, POLR2F, POLR3GL, POPDC2, POU2AF1, POU2F2, POU5F1, PPARGC1A, PPCDC, PPFIBP2, PPIL1, PPL, PPM1L, PPP1R12B, PPP1R2, PPP2R5C, PRDM11, PRDM13, PRDM15, PRDM6, PRELID3B, PREX1, PRKAG2, PRKAR1B, PRKCA, PRKCE, PRKCG, PRLR, PRR14L, PRSS22, PRSS23, PRSS50, PSD3, PSMB9, PSMD9, PSMG3, PSORS1C1, PSTPIP1, PTDSS1, PTGES3L, PTGES3L-AARSD1, PTGFRN, PTGR3, PTHLH, PTMS, PTP4A3, PTPN6, PTPRE, PTPRU, PWWP2B, PXN, PYGO2, R3HDM2, RAB11FIP3, RAB20, RAB37, RABL6, RAC1, RAI14, RALGPS1, RAMP1, RANBP3, RAPGEF1, RAPGEF4, RAPGEF5, RASA3, RASGEF1B, RASGEF1C, RASGRF1, RASL10B, RASL12, RASSF5, RBM10, RBM19, RBM4, RBP7, RBPJL, RBPMS, RBPMS2, RCAN1, RDH13, RER1, RETREG1, RGL3, RGMA, RGS14, RGS6, RGS7, RHBDD1, RHBDL3, RHBG, RHCG, RIN3, RING1, RIPK4, RIPOR1, RIT2, RNF11, RNF151, RNF175, RNF212, RNF213, RNF216, RNF32, RNF5, ROCK2, ROR1, RORB, RPL22, RPL27A, RPS15A, RPS2, RPS6KA6, RSPRY1, RTBDN, RTN1, RUBCNL, RUNDC1, RUNX2, RXFP1, RXRB, RXRG, RYR1, RYR3, S1PR4, SAA1, SAP30BP, SATB2, SCARA5, SCARB1, SCD5, SCHIP1, SCN2A, SDCBP2, SDCCAG8, SDK2, SECTM1, SELENOM, SEMA4A, SEMA4G, SEMA6D, SEPTIN4, SERINC5, SERPINB7, SERPINH1, SERTM1, SFRP1, SFRP4, SFSWAP, SFTPC, SGCD, SGK1, SH2D4B, SH3BP2, SH3PXD2A, SH3PXD2B, SHANK1, SHBG, SHF, SHH, SIGLEC9, SIPA1L1, SKAP2, SLC12A5, SLC12A9, SLC13A3, SLC15A3, SLC16A3, SLC17A5, SLC17A7, SLC1A6, SLC22A11, SLC22A23, SLC22A7, SLC30A4-AS1, SLC36A2, SLC36A3, SLC37A3, SLC38A1, SLC39A7, SLC43A2, SLC48A1, SLC4A10, SLC51A, SLC6A12, SLC6A16, SLC6A3, SLC6A6, SLC7A7, SLC9D1, SLFN12L, SLIT3, SMARCA2, SMARCAL1, SMARCB1, SMCO4, SMIM12, SMTNL2, SMUG1, SNAP47, SNAPC2, SND1, SNRPD3, SNTG2, SNX29, SNX9, SORBS2, SORT1, SOX6, SP110, SP6, SPARCL1, SPATA13, SPATA21, SPIDR, SPINT2, SPIRE2, SPMAP2L, SPOCD1, SPRTN, SPTB, SPTBN4, SPTBN5, SQOR, SRC, SREBF1, SRL, SRP68, SRRT, SSPN, SSTR5, SSUH2, ST6GAL1, STAB1, STC1, STEAP1B, STIMATE, STIMATE-MUSTN1, STK10, STMN4, STON1-GTF2A1L, STPG4, STRC, STX2, STXBP2, SUFU, SVOP, SVOPL, SYBU, SYCN, SYNE2, SYNGAP1, SYNM, SYNPO, SYNPR, SYT16, SYT2, SYT4, SYT8, SYT9, SYTL1, SYTL3, SZRD1, TAC4, TACC1, TACR2, TAF1, TAF4, TAFA2, TAGLN, TAP1, TAP2, TBC1D16, TBC1D22A, TBC1D2B, TBC1D4, TBC1D5, TBX1, TBX2, TBX20, TBX3, TDO2, TEAD1, TEAD4, TECTB, TEKTL1, TENM4, TERF2, TESK2, TESPA1, TEX22, TEX55, TFAP2B, TFDP1, TGFB2, TGFBR3L, TGM4, THBS4, THRA, TIMP2, TJAP1, TM4SF4, TM6SF2, TMEM131L, TMEM132E, TMEM151B, TMEM179, TMEM210, TMEM229B, TMEM253, TMEM263, TMEM266, TMEM45A, TMEM52B, TMEM53, TMEM63C, TMEM72, TMEM79, TMEM86A, TMEM88, TMEM94, TMPRSS2, TMPRSS7, TMT1B, TNFRSF1B, TNFSF11, TNFSF4, TNFSF8, TNIP3, TNNT2, TOLLIP, TOX, TOX2, TP53I11, TP73, TPCN1, TPCN2, TPM4, TPPP, TPRG1, TRADD, TRAF1, TRAF3, TRAF3IP3, TRAM2, TRAP1, TRAPPC3, TRIM26, TRIM29, TRIM39, TRIM39-RPP21, TRIM44, TRIM5, TRIM56, TRIM66, TRIM71, TRIOBP, TRIP4, TRPC4, TRPM1, TRPM3, TSC22D3, TSNARE1, TSPAN15, TSPAN18, TSPOAP1, TTC12, TTC28, TTC7B, TTF2, TTPAL, TTR, TUBB, TUBGCP2, TXNRD3, UACA, UBE2I, UBTD1, UCN2, UNC13A, USP2, USP43, USP47, USP7, UXS1, VGLL2, VIM, VIPR2, VOPP1, VPS37B, VWA1, VWA7, VWDE, WDR20, WDR27, WDR45B, WDR6, WDR90, WFDC1, WHRN, WLS, WNT5B, WNT7B, WSB2, WSCD2, WT1, WWOX, WWP2, XIRP1, XKR6, XYLT1, YOD1, YPEL2, ZACN, ZBTB20, ZBTB46, ZBTB47, ZC2HC1C, ZCCHC24, ZDHHC7, ZFAT, ZFHX3, ZFHX4, ZFP41, ZFR2, ZFYVE21, ZFYVE28, ZHX2, ZNF19, ZNF219, ZNF273, ZNF280A, ZNF511, ZNF512B, ZNF516, ZNF536, ZNF586, ZNF638, ZNF707, ZNF709, ZNF771, ZNF772, ZNF775, ZNF827, ZNF839, ZNRF3
